Paper: PMC9297641 (part 88 of 92)
Source: Rummagene, which extracts columns of genes from supplementary tables. Genes are given as human symbols even where the study used another organism, and not in the table's order.

Column: 12920_2022_1306_MOESM3_ESM.xlsx-KEGG_gene_sets_used_in_the_GSEA-Unnamed_7
Caption: Additional file 3. GO and KEGG gene sets used in the GSEA
Genes (138): SERPINA1, ACADM, SDS, RFXAP, PRKAR2B, HMGB1, DCTN6, ATP6V1G2, TNFRSF8, PPP1R14A, PLA2G4B, LSM6, MMP2, ACAT2, PFKM, TACR3, FCER1G, GNS, ABAT, EIF4EBP1, CDA, BIRC5, SHC1, RARB, BAD, LEF1, GSTT1, TNF, PDHA1, TAP2, ADCY7, NNT, STX7, PLCB3, CARD11, FGF6, INHBC, ARHGEF6, IGF1, CCL4, NDST1, POMP, RPS6KA6, METTL6, CA4, ATG12, GP9, SEMA4C, LALBA, ADCY6, APOA2, HGF, RARA, CXCL1, UGT2B28, TPI1, ADSL, EPN2, UXS1, MSH2, MAP2K4, THBS4, GSTZ1, SH2D2A, DPM2, RCHY1, GLUD1, CTSZ, HAO1, CD28, GLS2, CALM1, RFC5, PPP3CC, ENPP1, POLR2J, HERC1, AGPS, FZD8, CHAT, LAMA1, GCNT1, CREBBP, SRPRB, PGM2, ALG3, C6, COX4I1, MYL7, RPL4, DHCR7, SIPA1, NEU1, FCGR3B, ELOVL2, PEX16, DGKH, CCL2, AMT, CD80, ERCC6, POLD4, FUT6, PFKFB4, ALS2, PRKCA, FZD7, PRKAG2, CACNG8, METTL2B, KRAS, GADD45B, CACNA1A, HLA-DRB3, KLRC2, IFNA4, CCL3, CYP1A2, TUBB3, VNN2, AOC2, OR2T33, CYP2C18, ALDH2, GAD1, SKIC2, RIPK2, STON1, TYK2, CD36, CD86, EP300, RRAS2, GGT1, SLC2A4, WNT9A, CYP7A1, LMNA

Column: 12920_2022_1306_MOESM3_ESM.xlsx-KEGG_gene_sets_used_in_the_GSEA-Unnamed_8
Caption: Additional file 3. GO and KEGG gene sets used in the GSEA
Genes (146): FH, GLS, ETV7, PRKX, ABCA6, RICTOR, POLR2I, RIPK1, NOTCH1, CTTN, PPP3R1, STX6, SRP19, ALOX15, LEF1, ACSS1, XRN2, RPA1, BLM, STAMBP, RPL5, RFXAP, CD274, FGF5, MDM2, PTDSS1, VANGL1, PMM1, PLA2G2E, HYAL4, CD36, IGF1R, SLK, POLE3, VWF, STAT1, PLA2G3, PTGER3, PIGQ, CTNNB1, IL21R, OR4F5, VNN1, TAF4, SOCS2, COMT, ROCK1, PRKCA, ERBB2, CALM1, UCHL1, GK, PML, CD86, CREB3L1, CYP11A1, ALDH2, ATP2A3, UGCG, HAL, PFKM, TAP2, TUBA1A, CCL5, GSTP1, HEMK1, GALNT8, FADS1, RYR2, ACADM, HLA-C, EPX, SEMA4A, SH2D1B, GUSB, BLVRB, PPP3CC, TNF, PLA2G6, ACTN4, ATP6V0B, PTGIR, EGF, GATM, TJP2, FUT5, ERCC5, ARHGEF7, GLCE, USP39, CYP27B1, GAD2, IGF1, VASP, CACNG6, STMN1, CD38, ACAT1, LMNA, CSNK1G1, FCGR2A, RFC3, PLCB4, MSH6, ITGAM, CD28, HAO2, CD80, POLR3D, RHOA, GSTZ1, GLS2, TNFSF10, BIRC3, ZMAT3, NAGPA, PLCB3, ITPR3, B4GALT1, SCNN1G, MTHFD2L, IFNG, PSMD6, MYD88, SLC2A1, THBS4, PFKL, MAP2K4, PIAS3, GLUD1, ACAT2, BAD, RRM2B, PLAUR, PAK2, MDH2, ALDH1B1, UGDH, GNB4, TRDMT1, ADH1B, IFNA4, TBP, MAP3K5, FBP1, FXYD2

Column: 12920_2022_1306_MOESM3_ESM.xlsx-KEGG_gene_sets_used_in_the_GSEA-Unnamed_9
Caption: Additional file 3. GO and KEGG gene sets used in the GSEA
Genes (144): JUP, TAP1, ADRB3, ACAT1, MGAM, NDUFA3, ABL1, ITGAL, GTF2H5, ACAT2, WNT2B, DIAPH1, IGFBP3, HS3ST3B1, INS, LDHC, MAP2K2, AOC2, RFX5, CYP4A11, GALNT14, DHCR24, RPL32, AKT1, PSMD7, CCL5, IL4I1, HSPG2, PANK1, BAD, HAGH, NRF1, POLR2J, EME1, ATP2A1, TYMS, POLA1, CD28, CTBP2, RAF1, NUMB, CYP2C18, ARSA, CCL2, POLR1D, SDS, CACNG6, HLA-G, MMP2, DGAT2, GGT6, PLOD2, DDX42, RHOA, PAFAH1B3, HLA-B, SPHK1, STX1A, ETV6, SOCS3, DHFR, CREBBP, RAB11A, GLUL, FUT4, PAK4, IGF2R, GLS, EIF4G3, AKR1C3, HYAL2, PIGH, RPS6KA5, PRKCG, FBP1, ADIPOR2, PRDX5, NT5M, GTF2A1, PPP3R1, PLA2G4E, EXOSC5, POLD4, SLC2A1, SDHD, BIRC3, TNFSF10, ELK1, UROS, C5, PFKL, PLA2G6, ACHE, PTPN6, FCER1G, CCS, ATP6V0A1, ASL, HNMT, GSTT2, LEF1, ATG12, MTMR6, RFC2, HK2, ATP2A2, CALM1, CD34, RRAS2, CCL3, CACNA1B, CTTN, POLR3K, RAD51, SMS, AMDHD2, ADH4, HERC2, IGF1, CDKN1A, OR52K1, FADS2, CD86, AOC3, FCGR3A, PLXNC1, TALDO1, TPI1, SCNN1B, ATG4B, MYL7, IGF1R, IMPDH1, SRP54, ARPC4, MDH1, ATP6AP1, PDGFD, MGAT5, RPS6KA6, FZD9, DNMT3A, F7, ITGA4

Column: 12920_2022_1306_MOESM3_ESM.xlsx-KEGG_gene_sets_used_in_the_GSEA-Unnamed_10
Caption: Additional file 3. GO and KEGG gene sets used in the GSEA
Genes (150): DCTN2, ACAT1, NDUFA1, TKT, ABCA5, RPA1, PAK4, NCBP1, ATP2A2, PLOD1, INS, OGDH, NOD1, TNF, CCL2, PTK2, MAPK9, CEBPA, ATP1A1, CREB3, CD28, CREBBP, OXCT1, MS4A2, CCL5, PGD, CCND1, PLA2G3, ADH5, RPN2, SHMT1, RPS10, PRKAA1, HSD11B2, ANAPC10, NRCAM, COX8C, ARSG, CLTCL1, ADRB2, CD14, SPHK1, ALDH2, AKT2, PSMA5, PML, HCCS, B3GNT6, ERBB2, WNT11, GP9, MYD88, NKX3-1, RYR2, SMS, CTBP1, CYP2C18, DDC, DVL3, HMGCL, CRB3, PANK4, PLA2G6, BAD, PLA2G2E, TBKBP1, POLR3K, SEC61G, PSEN2, SOCS5, ULK1, TAS2R5, ADH1B, BRAF, CRHR1, SPAM1, PRKAG2, MCEE, ADCY7, ITGAL, HK1, IL1B, DYNLL1, ROCK1, HS2ST1, POLE3, STX11, INPP5A, GSTT1, TNFSF8, MTHFD2L, ACTN1, ASL, FZD1, APOA1, GNPDA2, KLRD1, ACAT2, PLAU, ITGA4, IMPDH2, PLA2G10, PIGO, NADSYN1, IGF1R, MAP2K4, LCMT2, CYP2D6, AIM2, GCNT2, CD36, MBD4, POLD4, PARVG, IFNA4, RRM2B, TXNRD1, HSD17B7, MSH3, DNMT3B, GADD45G, C8G, HLA-DMB, ATP6V1G2, IL4I1, ALDH1B1, TPI1, OR52I1, SCNN1A, CA8, GK2, MAP2K1, MAP3K5, PLCB4, ACOX3, GTF2B, ICOS, AOC3, MGAM, ITGA3, NRG1, PRPF19, LSM6, CD8A, VEGFA, BIRC3, OXTR, GYS1, PTPN6, RPA3

Column: 12920_2022_1306_MOESM3_ESM.xlsx-KEGG_gene_sets_used_in_the_GSEA-Unnamed_11
Caption: Additional file 3. GO and KEGG gene sets used in the GSEA
Genes (147): GP5, PHYH, PLA2G10, TPM2, HLA-DMB, IBSP, SDHB, GSTZ1, PAK2, CD8B, PECR, ATP6V0A1, HLA-DMA, PPP3CC, OGG1, ABLIM3, GSTO1, SGPL1, POLD3, GALNS, ACAA2, PTGES2, ADAM17, IGF1R, DGAT2, HIBCH, MTHFD1L, ATP1B2, MAP3K1, CACNG8, ITGA2B, GMDS, P2RX4, ICAM1, PLA2G2E, POLR3GL, B3GAT3, MAP2K2, OR51D1, CLDN20, CCL4, RPL34, GABARAPL2, CCL5, PIWIL1, CRH, PRKCG, VAV1, AKR1C3, PSMD8, HK2, COX5B, LGMN, FBP1, ADH1B, PRKCA, TNF, FCGR2C, STT3A, OXCT1, TMLHE, METTL2B, CREB3L1, FZD6, CREBBP, EXOSC3, SULT1E1, SF3B1, HADHA, TUBB2A, FDFT1, IKBKB, ANAPC1, NDUFS7, KLRC1, ERCC2, ROCK1, MLH1, FZD8, HGS, ACADVL, CES2, ITGA3, NME6, INPP5D, PSEN1, ARAF, DVL2, WNT10B, HSPA5, PIP5K1A, GLUD1, RAD51, HRH4, ADCY4, FCGR2B, PRPS2, JUP, F9, CKB, LDHC, TOMM40L, LEF1, FADD, MAPK10, FCER1A, IL4I1, SERPINB5, MAPK9, UPB1, STX16, RPS6KA6, DGKZ, GUSB, KDELR2, INPP5B, DCTN2, ERBB2, GTF2A2, APAF1, IFNG, IL23A, TPH1, RHEB, FGF3, ITGAM, PAPSS1, ACAT2, TNFSF9, ACSL6, QPRT, GLA, MYL7, TNFSF13, PHPT1, POLD4, SOD1, ABCB8, FGD3, CYP7A1, C1GALT1, GNMT, PIGG, PRKCD, ITGA4, B3GNT3, ATM

Column: 12920_2022_1306_MOESM3_ESM.xlsx-KEGG_gene_sets_used_in_the_GSEA-Unnamed_12
Caption: Additional file 3. GO and KEGG gene sets used in the GSEA
Genes (150): WASL, OR2D2, UBE2G2, IKBKB, FZD7, PAPSS2, CA9, ADRA2C, B4GALT3, RIPK1, SMO, NEU3, PRKCD, TFPI, GSTZ1, FGF1, PAK4, NDUFS7, ANAPC1, COASY, PTCRA, MAGOH, PPP3R1, RPA2, CCL3, EIF4EBP1, ACAT1, ITGA4, WASF2, VPS37C, NCF4, AQP3, DDC, POLR1B, IMMP2L, SCD5, POLR1D, CX3CR1, ALOX15B, ATP1A3, IDH3A, MAP2K2, FZD9, SHC4, PDGFRB, VAMP1, UNG, CTSW, TACR3, TPM2, TAP1, FMO4, LBP, MTHFD1, ICA1, CD34, GRB2, PAFAH2, HS3ST1, ETNK1, INPP4A, PLA2G10, ITGA2B, MMAB, ABAT, SHMT1, POLD3, PFKFB3, VEGFB, RDH10, PGD, ALDH3B1, TAS2R3, INPP5A, FCGR1A, EXOSC1, PSME3, MAP2K1, HLA-C, ADAM17, POMC, SLC27A1, WNT9A, CTF1, GRIN1, GSTA5, PIGZ, NT5C, HK3, HADHA, HLA-A, DAPP1, NOS3, RAC2, PLCB3, ABCA10, ATP6V0A1, PLA2G6, IDUA, UCKL1, UBE2S, ID2, LIPA, PTK2, TPM1, DAD1, PIK3C3, AKT1, ATR, NOD1, TAF11, TGFA, CD28, MAPK10, STIP1, PMS2, MAP3K3, KCNJ1, PRKCE, RFC4, HLA-DRB4, CASP1, TNFSF13B, DDO, UXS1, PSMA4, GSTP1, HK1, PPP3CC, BRAF, IGF1R, GALNT12, AMPH, CD36, GPT, ALDH6A1, FCER1A, ARPC5, COX4I1, HHIP, IL4I1, ADSL, ATP6V0B, EHMT2, RPRM, HSD11B1, ALDH7A1, RPS11, CACNG6, ITPR3

Column: 12920_2022_1306_MOESM3_ESM.xlsx-KEGG_gene_sets_used_in_the_GSEA-Unnamed_13
Caption: Additional file 3. GO and KEGG gene sets used in the GSEA
Genes (148): ATP6V0B, P2RX5, SLIT2, CEL, MTR, INPP5D, CD276, ACSL6, PRF1, UGT2B11, TNFSF14, TAF12, CARD6, CREB3L1, B4GALT2, MAP3K8, PPM1D, F8, SLC4A4, HLA-DMA, IFNG, MAP3K4, PFKFB2, RPS6KB1, ATP12A, HLA-DMB, RIPK1, ALDH9A1, NANS, RAC3, PLA2G2A, NMNAT3, NRAS, MGAT2, RBKS, CDC40, SMS, SENP2, DDC, CREBBP, VAMP3, DPYD, POLR2K, AKT2, ERBB2, HAO2, MAP2K4, CYP2C18, ATP1B3, BAD, HIF1A, CNOT3, SCD, ACAT1, ACAA2, FZD3, CTSS, STAM, MAPK9, ATP6V1G3, CA1, AGPAT3, SNW1, CHAD, HLA-DRB5, MGST2, HK1, MYD88, INPPL1, SDHC, TACR1, MMP9, ITPR3, CERK, PLCB4, TAS1R3, UBE2G1, HLA-B, HK3, GCAT, DOCK2, NME6, RAD50, ATP1B2, ACSS1, PLA2G3, LMNA, SEC61A2, PNPT1, RAC2, HSD17B3, POMC, UBE2O, HMGCL, ITGA3, SPIRE2, CYP26A1, LDHC, HLA-G, RFC4, GPAA1, IGF1R, OR4K13, ANAPC7, ALOX15, GFPT1, FGF2, ICOS, NOS1, POLD3, ITGA7, MAP2K1, CCL13, PCNA, RUFY1, ABCD4, TNF, IKBKB, CETN2, DGKE, CCND1, MCEE, ADH4, INS, B3GALT6, EHHADH, TGFA, PPP3R1, BACE2, RPS12, CREB3, CCL27, PDPK1, MAP2K2, MARS2, ADH6, HS3ST3B1, MYL7, LY96, GALNT2, BRAF, WNT10A, IFNA21, PSMA3, COL4A1, FECH, ATP6V1G2, GRIN2A

Column: 12920_2022_1306_MOESM3_ESM.xlsx-KEGG_gene_sets_used_in_the_GSEA-Unnamed_14
Caption: Additional file 3. GO and KEGG gene sets used in the GSEA
Genes (152): DVL1, LEF1, SF3B3, RPL36AL, PPP3CC, EIF4EBP1, GP5, RPS6KB2, FADD, ALDOA, MAPK11, WNT9A, TPMT, HLA-DRB3, HSPA1A, IDH2, HLA-C, ANAPC11, MTMR1, CYP8B1, UGT2B11, ECHS1, VAV2, MAPK10, ATP2A2, RPA3, AFMID, ADCY3, ATP6AP1, DGKD, ALDH2, NDUFA3, PTPRJ, PIP5K1B, AGPAT4, SPRY4, HLA-DMA, HK2, PDGFD, ARPC1B, IL15RA, POLR2J2, OXA1L, GOT2, TAF5L, PSMA2, APH1A, ATP6V0B, MAPK3, LGMN, RXRB, NCF2, COX8C, FZD1, ATP1B3, SGSH, UGDH, GALNT3, HLA-G, SETMAR, CSNK1G3, HADHB, ADH1B, MAP3K7, CYP21A2, ANAPC5, POLR2K, KCNB1, PTK2, PLA2G4B, PCNA, UNG, FZD8, GPT2, FLT4, PANK2, GLS, HS3ST2, PLA2G6, TPM1, ADH5, RPA4, LAP3, PLA2G4A, ITGA2B, BRAF, ATP1A4, LIG1, ATG5, PHGDH, AGPS, HMOX1, TLR6, INPP5B, FGF21, SCLY, HLA-DMB, PTPRN2, IL21R, ILK, PGAP1, BNIP1, UBE2M, ABL1, ST3GAL4, CCL8, CCL13, BID, CD40LG, OR4K2, TM7SF2, RAC2, NMNAT2, TG, ERBB2, ICOSLG, COL4A2, MAP3K4, PRKCE, RFC5, METTL2B, RBL2, MAP2K1, GUSB, ALDH3A2, GALT, LDHB, ADRA2A, AKT3, KLKB1, PDPK1, HAGHL, CNOT2, PIM2, CREBBP, PRKCG, POLR1D, POLR3H, ADH4, KIR2DL2, ACAA1, MAP2K2, SMPD2, IKBKB, CREB3, TGFA, ALG12, VDAC1, PLXNA1, SYNJ2, ABCA3, ATIC

Column: 12920_2022_1306_MOESM3_ESM.xlsx-KEGG_gene_sets_used_in_the_GSEA-Unnamed_15
Caption: Additional file 3. GO and KEGG gene sets used in the GSEA
Genes (149): WNT2B, GOT2, IMPA1, HS6ST1, ADH1B, PPP1R12A, PCYT1A, MLH1, NDUFA1, IDH1, ALDH9A1, HYI, SOD1, UCP1, CREB1, NT5E, MAP2K2, RAC3, CGA, LEF1, CCL8, FPGT, DHODH, ARPC4, CACNA1A, MAN1C1, HSD17B1, MDM4, TUBB3, MAP3K8, BRCA2, RXRB, PGAM2, ATP1B1, IL7R, ADAM17, ACIN1, CREB3, ABCB11, MAP2K1, ISG15, TREH, FLCN, CYP2S1, G6PC2, GSTO1, OGDH, UBE2Q2, ATP6V1G3, ECHS1, MDM2, DGKD, PNPT1, PTPN6, AHCYL1, HADHA, BRAF, IL15, RFC5, HLA-B, ALDOC, DDO, VAMP2, GNA12, RXRG, ULK1, XRN1, PRKCQ, CCL7, HMOX2, IFNA7, MME, CFLAR, ITGA2B, PLA2G2E, EXOC7, ENPP7, KIR2DL3, WASL, POLR2L, NAT1, RPA2, ACSS1, NSDHL, PRKCG, GSTP1, IL22, TAS2R16, HEMK1, ANAPC5, BAD, STAM, OR2AK2, CR2, GLUL, PLA2G4B, BCAT1, IKBKB, CUL1, ATP1B2, HLA-C, MTHFR, NEIL1, NRAS, CCL5, MAPK9, ITGA5, RNASEH1, PIGT, DBT, CYP26C1, MMP2, CLDN20, ETS1, POLR2K, RPS13, PLA2G12B, MGST1, GALNT17, ABL1, AKT1, PTGS2, ACADM, ADRB3, HLA-DPA1, DMGDH, VDAC3, CYB5R3, ITGA4, ATP1A4, THBS4, HLA-DMA, HEXB, PSMF1, AMT, FCGR1A, B4GALT4, FBXO43, GRIN2B, SHH, CTSS, ARPC3, RPA1, TAF13, ADRA2B, SPCS1, AKR1B1, CYP1A1, C6

Column: 12920_2022_1306_MOESM3_ESM.xlsx-KEGG_gene_sets_used_in_the_GSEA-Unnamed_16
Caption: Additional file 3. GO and KEGG gene sets used in the GSEA
Genes (148): P4HA1, BAD, ABCD3, WNT11, C5, AMY1A, HLA-F, ATP1B3, STX10, MGST3, CGA, RXRB, RAB5B, BTRC, IMPA2, AP4S1, UCP1, CCL3L3, MAP2K1, ATP6V1H, SHMT2, BAX, ATP1B1, CDO1, PLA2G10, AKT2, DGKH, RAC3, CYP2A13, CFTR, PARN, LY96, NADK, POLR3H, EMD, GLA, RPA1, ITGB2, CD40, COX5B, CD19, GTF2IRD1, PLA2G4B, TGFA, CREBBP, IFNG, ADH6, KHK, ACO2, ST3GAL3, SPCS2, HLA-A, INPP4A, PRKCG, ETS2, MMP1, TIAM1, GNA11, ACO1, WNT1, IFNA21, POLD3, OR2L3, PLXNA2, ITGA5, GAD1, LDHB, HLA-DMB, CCL4, HAL, ACOT1, SHC4, ATP2A3, PIGK, MAT2B, CTNNA1, RAD23B, HS3ST3A1, IRAK4, AKT1, JAK1, ADH5, TXNL4A, TAS2R4, NAGLU, GALNT1, MAP3K1, CYP2C19, RELN, ATP6AP1, DPM2, RFNG, BRAF, GPR35, ADH4, RBL1, POLE2, NEDD4L, ITGA4, MASP1, RB1, GFPT1, MCM4, ALDOB, ARPC5, HADHA, RXRA, WNT2B, DBI, BCAT2, CARD8, GSTA5, PDPK1, ALDH3B1, CYP19A1, UGT2B11, PECAM1, ALDH9A1, FZD6, PLA2G6, HLA-B, CD14, PDGFRB, SMAD3, MAPK10, PIK3R4, DEGS1, ICOS, RIPK1, DGAT1, ADA, POLR2K, RPL35A, UBE2J2, TPM2, ITGA7, SOAT2, CYP1A2, COL4A4, IFNA8, SOD1, RPA4, MAPK11, MDM2, ICOSLG, LCMT2, SOD2, UPB1

Column: 12920_2022_1306_MOESM3_ESM.xlsx-KEGG_gene_sets_used_in_the_GSEA-Unnamed_17
Caption: Additional file 3. GO and KEGG gene sets used in the GSEA
Genes (145): POLE2, WNT11, PRKX, VAMP4, ADH4, POLD3, PPARG, UBE4A, SPCS3, LAMP2, C4A, CYP2C8, RBPJ, TCERG1, POLR1E, CSNK1D, PIGY, RPS6KA2, VPS37D, INS, ACTN4, PDGFRB, ABL1, VAV1, RAD51C, GLYCTK, PARP4, PLA2G6, ITGA3, ROCK1, ATP1A4, GAD2, PLA2G2E, MAPK11, ADH5, CHPT1, RAB5A, CR1, PGAM1, IFNA10, PLA2G2A, F11R, AMY1B, GRIN1, ST3GAL2, WNT10B, B3GALT2, PPOX, ABCA2, HIF1A, SGPP1, RBX1, IFNA7, ACLY, MYC, DMD, ITGA4, NANP, CYP1B1, PLXNB1, GZMB, ATG7, HAO1, BAX, HEXA, AASS, P2RX1, HLA-DMA, PLA2G2D, HLA-G, NR1H3, ATP6V1F, POLR2L, ITGA5, RXRB, ASNS, NNMT, UBE2L3, ACSL6, PTPRF, NDST2, MAP2K1, PRKCG, SRR, CLTCL1, GSTA3, HK3, AKT1, HLA-E, APIP, NRAS, JAM2, FCER2, PAPOLA, RPL37A, PAK6, MSH6, PLA2G7, PRKACA, COX7B, AKT3, LHPP, GNA13, MAP3K8, BRAF, MAPK3, H6PD, TAF9, NOS3, ACYP2, FZD7, ITPA, DPM1, PSME4, MAP2K2, PIP5K1A, GALK2, SPIRE1, FBP1, LCMT1, SCNN1G, AKT2, HLA-C, ALDH3A2, ACOT7, HLA-DPB1, ITPR3, MGST2, SHC4, MDM2, CD40LG, CYP17A1, CCL7, ALDH7A1, MAPK9, BAD, BID, THRA, OR2L8, ARPC5, RXRG, MAP3K1, FZD9, ALDH6A1, CCL13

Column: 12920_2022_1306_MOESM3_ESM.xlsx-KEGG_gene_sets_used_in_the_GSEA-Unnamed_18
Caption: Additional file 3. GO and KEGG gene sets used in the GSEA
Genes (149): PRKCG, DDB2, PLA2G10, GSTO1, PLA2G12A, RAB23, MDH2, PSAT1, PCCB, PRICKLE1, HLA-A, PRSS3, GOT1, ALDOC, MAPK11, HLA-B, VAV2, INPPL1, NME1-NME2, ERBB4, HSD17B4, ATP1B1, CDC14B, GOT2, IL1B, CLDN20, ABCC2, PSENEN, HMGCL, RPS15, GYPA, ATP6V0D2, B3GALT1, AKT1, ATP6V0A2, FBXW11, CSNK2A1, FZD8, DTX1, IFNA21, LPL, RBL2, AOC3, IL12A, FTH1, IRAK4, POLR2L, GSTM1, MCM3, TGFB1, ST3GAL1, TPM1, RAC2, CYB5R1, MTMR2, NSF, SEMA3G, BRAF, VAV1, ECHS1, VASP, TUBB2A, COX5A, GANAB, PARP3, NCF4, CCL8, TP53, MEFV, CYP2A13, SMO, MAP3K7, DDX6, COX8C, HLA-DQA1, IKBKB, NFAT5, AMY1C, SEC61A1, MAPK9, HLA-DPA1, RAC3, RPA3, DSC2, TAF10, CYP11B2, AKT2, AMDHD1, SOS1, HK1, ACOX1, PTK2, VAMP8, CASP3, ITGB1, RXRG, PRKACB, ADH1B, IFNA13, ATP6AP1, ACSL6, NRAS, CD40, ASMT, PRF1, PSME3, PIP5K1A, PIGL, GLA, IDS, EDN1, PLA2G6, ITGA2B, CA13, G6PC1, ADH5, LAMB2, AKT3, PFN1, KIT, COX7A1, MAP2K3, RPS6KA3, CBS, PAFAH1B2, ACSM3, PRPS1L1, GRIN2A, F12, EMD, LAP3, POLR2J3, PLA2G4A, BRCA2, PIP5K1B, MAPK14, PRKX, MGST1, RPS6KA5, RB1, GNB3, NDST4, PDGFRB, PPP3R1, ARRB2, CYP2A7, BRCA1, ME1, U2AF2

Column: 12920_2022_1306_MOESM3_ESM.xlsx-KEGG_gene_sets_used_in_the_GSEA-Unnamed_19
Caption: Additional file 3. GO and KEGG gene sets used in the GSEA
Genes (143): IKBKB, ASAH1, GSTA5, CGA, HLA-DQA2, VPS28, KRAS, IFNA7, HS6ST3, HLA-DMB, POLR1A, IVD, CASP3, GLDC, FPGT, IQGAP1, ECHS1, ALDH9A1, ITGB1, MAPK10, ITGA7, BTK, ABCC11, CDC14A, AKT3, UGT2B7, HSPA1L, POLD1, PRPS1, B4GALT5, ALDH7A1, SMAD4, CTH, AGXT, VCAM1, LAMB3, DCTN5, CSNK1A1, ALDH1B1, ATP6V0D1, ACTN1, ARSB, ITGA2B, PTGS2, AQP1, COX7A2, VAV2, DPYD, CTBP2, HIBCH, CD22, MAP2K1, AGMAT, POLA2, AKT2, AK1, DGKH, ICOS, FMO1, TP53I3, TAT, GAD2, PIWIL4, LRP1, FCGR3B, RPA3, ADRB2, HEMK1, CLDN18, ERBB2, RPS6KB1, AMY2A, PSMB10, HLA-DPB1, GTF2H2, WNT10B, ADH4, PFN2, DCP1A, BID, PARP2, ISYNA1, LAPTM5, ST8SIA1, COX5A, SRP72, CD14, PRKACG, CYP2C19, RET, BRAF, PIGV, ME1, IFNA8, GUCY1A2, MAP2K2, AKT1, CRAT, FLT3, PRKAG3, MCM6, PRKX, PIK3R3, LEF1, POLD3, CREBBP, PLA2G2E, ALG1, AXIN1, ARPC1B, PECAM1, NCF2, LCMT1, NRAS, DLD, IL1R2, GRB2, PLA2G2D, HSD17B6, IFNA14, CD40LG, OR11G2, ACYP1, HSD17B12, RBM17, UGP2, GPX7, DNALI1, MDM2, MAPK13, CYP26B1, SLC25A5, PRKAG2, YKT6, RPL37, GRIN2B, HK2, MAPK9, F13A1, CCL7, JAK3, CALML5, RXRA

Column: 12920_2022_1306_MOESM3_ESM.xlsx-KEGG_gene_sets_used_in_the_GSEA-Unnamed_20
Caption: Additional file 3. GO and KEGG gene sets used in the GSEA
Genes (143): RPA2, PAOX, GLUL, DTX2, ITGA5, PIK3R5, SH2B1, ROCK1, PSMB9, RASSF1, PTGS2, UBE2D4, MGAT4A, COX8C, CD22, SYNJ1, HLA-DPA1, PRPF38B, LAMC1, GNG3, HDC, SLC25A4, EHHADH, PTK2, POLD2, MAPK11, ITGA7, RBL1, IL7R, RAET1E, CYP2C8, DHRS9, ARRB1, PIGB, MGST2, KCNQ1, F11, HSD11B2, CD72, MAPK1, ECHS1, HLA-DQB1, SMPD1, FMO2, FZD9, PLA2G2A, GSTA4, IFNA8, UGT2B11, TAF7, PLA2G12B, MAP2K2, CXCL14, SEMA3F, PLA2G10, HSPA5, IFNA16, IL1B, MMP9, COX4I1, HK3, ABCC6, POLB, RXRA, HSPA1B, POLR3C, WNT10A, MCM5, DMD, ALDH3A2, GOT2, NME1-NME2, INPP5D, CHMP2B, SPI1, AHCYL1, ALDH9A1, ITPR3, TNFRSF17, DGKQ, IFNA10, BAX, UPRT, SHC4, PGM1, B4GALT7, TGFB1, BCKDHB, NRAS, CLTCL1, MLYCD, ATP1B4, ZCCHC7, AXIN1, AKT3, OR11L1, CACNA1D, IKBKB, SRP68, HEXB, HMGCS2, RPL38, CD19, NPY1R, MAT2A, ARPC3, GOT1, RAPGEF1, PKLR, SMAD3, POLD3, MYLK, PTPRN, MAP2K1, DERA, CSNK1G2, HLA-DQA1, ATP2A2, NOS1, JAK2, MAPK10, TCIRG1, LLGL1, C1GALT1C1, PMAIP1, GNA11, NFAT5, HLA-G, POLR2L, UMPS, CCR9, DLD, HSD17B7, UROD, ITGB1, MDM2, ADCY3, MDH1, AVP, AKT2, PLD1, SNAP23, MMP1

Column: 12920_2022_1306_MOESM3_ESM.xlsx-KEGG_gene_sets_used_in_the_GSEA-Unnamed_21
Caption: Additional file 3. GO and KEGG gene sets used in the GSEA
Genes (131): MAPK3, RPA2, AK2, DGAT1, POLA2, ALDH2, CREB3L2, IFNA10, PIP5K1B, ITGB7, CD40, RAC3, CSNK1E, ITGA5, CTBP1, PTGS1, WASF3, NIT2, NRAS, MAPK11, RPS6KB2, ATP6V1D, C8G, PLA2G12A, HEXA, B4GALT6, MGST1, LAMA5, PYCR1, COX5B, TGFA, MUS81, SLC9A3, MAP3K14, HLA-DMA, IQGAP3, HK1, CACNA1E, MME, BET1L, GUCA1B, CACNA2D3, HSPA2, PRKX, MSH6, HSD11B1, MAML1, ADH5, PRG2, ADCY3, ACAD8, UBOX5, MTAP, LDHAL6A, APEX1, MAPK13, P2RX3, GPX6, HADHA, RB1, VAV2, G6PD, UGT2B4, ERBB2, PIGX, IKBKB, ARF1, AP4B1, POLR3C, PSMD2, UCK2, DLAT, TNFRSF1B, CANT1, HLA-DQA2, LLGL2, ABCC3, CD14, NDUFA3, MAP3K7, PYGB, BRAF, MGST3, AKR1B1, PCCA, STT3B, SYNJ2, GK, AKT1, GTF2H1, EHHADH, SCNN1B, RPL14, GAMT, KMO, SUV39H1, ITPKA, AXIN2, ACOX2, ULBP3, AKT2, NPY2R, THOC1, COX6C, PCNA, NFKB1, AKT3, PRNP, ACTG1, ADCY2, ADCY4, LCMT2, COL5A1, EDNRB, POLR2B, GADD45A, IL23A, BAX, COP1, ENO1, EXTL1, MAP2K1, PLA2G2A, NODAL, UGT2B11, ALDH3A2, CYCS, IFNA13, TPR, VAV1, CD3D

Column: 12920_2022_1306_MOESM3_ESM.xlsx-KEGG_gene_sets_used_in_the_GSEA-Unnamed_22
Caption: Additional file 3. GO and KEGG gene sets used in the GSEA
Genes (131): CDK4, NEFM, BRAF, MAT2B, EMD, CASP6, RAB11B, ALDH7A1, HLA-DPB1, RNASE3, ARPC2, RAB11FIP1, MAP2K5, SMS, TACR1, C1QB, AP3B1, CD3E, ITPR3, HMGCS1, NME4, CD59, SELL, AKT1, CD79A, SPTLC2, PYGM, ALDH9A1, ECHS1, ERBB3, CSNK2A2, KIR2DS5, PLA2G4B, IKBKB, ETNK2, MAPK3, ALDH18A1, ADIPOR1, IL11RA, ASH1L, ENO1, PERP, ALDH3A2, SMAD1, DUSP16, TSC1, SV2C, NDUFA1, ITPKB, GSK3B, PIGA, HLA-F, IFNA14, EXTL2, HSD17B8, ABCC9, AXIN1, GOT1, ABL1, CNOT4, COX15, ITGB2, SDHA, FCGR3A, CACNA2D3, SSBP1, IKBKE, PLA2G4A, SCNN1A, AKT2, RAD23A, ROBO3, DGKG, TCF7, STX18, CCL14, HLA-DQB1, MAP2K2, IL12A, STAG1, PGM1, PEX11G, IFNA13, MYL6, MGST3, TAF6L, JAK1, CALML5, CXCR4, CTSK, PLRG1, ALDH1A1, PLD2, POLR3A, IFNA21, NHERF2, GSTM4, GSTA3, POLL, PSMD3, STAT5B, CACNA1D, GK2, MCM7, MAN1A2, ME2, MAPK13, CTF1, NRAS, TOP3A, PLK1, KLHL9, FCGR2A, PAK6, DRD3, CTBP2, HK2, B4GALT2, COX4I1, NFKBIB, OR52R1, WNT9A, ALDOA, ACTG1, KRAS, TK1, RPS15A, CACNA1B, PSPH, SKP2, POLA2

Column: 12920_2022_1306_MOESM3_ESM.xlsx-KEGG_gene_sets_used_in_the_GSEA-Unnamed_23
Caption: Additional file 3. GO and KEGG gene sets used in the GSEA
Genes (130): PLA2G4A, NUCLEOLIN, ADCY4, NFKBIA, AKT3, FAU, ARNT, HK1, ABL2, ARRB2, TKTL1, RPA4, CD55, DRD4, RDH12, AKR1A1, PTGS2, PDPK1, PLK1, DMD, HMBS, CFL2, ALDH7A1, POLD1, COX6B1, GSTA3, PLA2G2A, ALDOC, LAMP3, DLD, MAP2K1, TAS2R43, PFKP, TAT, SPTLC1, ACACB, SLC8A1, SEC61G, ADCY3, GUCA1A, AKT1, HLA-G, LDHA, AXIN2, PIGC, GSTM3, COL2A1, CALML5, KRAS, NME1, IKBKB, WNT7A, ADIPOQ, RFXANK, CTNNBIP1, SMAD4, ALDH9A1, AGXT, ALOX12, NAGS, TK2, GADD45G, HLA-E, NRAS, GRB2, GRIA2, SUCLG1, SPHK1, ACOX3, C1QA, CYP1A1, ALDH3A2, GSTM1, CCL25, ALG10, MAP3K7, CREB1, ULK2, CASP5, HLA-DQA1, GOSR1, IFNA14, RASGRP3, TCF7, IL4, ATP6V1F, MDM2, FCGR3A, ATP6V1A, PRKACA, IFNA7, NCOR2, AKT2, DOT1L, RXRB, ABCC4, IMPA1, GTF2F2, CCDC12, CTNNA1, MYC, CNOT7, CCL14, EXTL3, CD19, STAT5A, MAP2K2, GZMB, CAPN2, NFAT5, CANT1, PSMC6, VCAM1, RAD54B, ADCY1, WARS2, CTBP1, UBE3A, POLR3B, PYGL, ALDH4A1, ITPR3, ITPK1, GAA, SLC18A1, PCNA, PRKX, PIK3R5, TCF7L2, C2

Column: 12920_2022_1306_MOESM3_ESM.xlsx-KEGG_gene_sets_used_in_the_GSEA-Unnamed_24
Caption: Additional file 3. GO and KEGG gene sets used in the GSEA
Genes (132): HK3, IFNA16, CLDN17, TGFA, RAC3, BTRC, PAK6, SHH, RPA4, HIP1, AIRE, CACNA2D3, GNAI1, PFKP, STAT6, EHHADH, EXO1, CACNA1D, RPS6KA2, CAB39, CYP1B1, TNNI3, FGF17, C6, GRB2, CTNNA1, ALDH5A1, RXRG, UBE2R2, AKT3, DGKA, IFNA8, ATP6V1E1, POLR3F, ABCC5, CAMK2B, CFL1, CAPN2, NFKB2, NCR1, ULK2, RPSA, ACSL5, UGT2B11, LPL, CDIPT, JAK1, HLA-G, ADCY2, TOP3B, MDH2, SPP1, FLT3, SMPD3, ATP6V1H, PYGL, TUBA3D, JAM2, CTBP1, MS4A1, RBX1, NFKBIE, AMACR, ATP1A1, ALDOB, PSMD1, CUL2, SLC18A2, AMD1, PRKACB, EI24, DAAM2, POLR2A, AKT1, GSTM2, GRIA2, LAMC1, CD81, NME2, TAS2R41, CAD, SMAD2, SEMA6D, SLC1A2, CP, COL4A1, IKBKB, ITGAV, SNAP25, GSTM1, AMPD3, C1S, TNFRSF17, AP2A2, SMAD3, MTR, MAPK13, CTSL, AMT, PTK2, ACTG1, STAT5B, PDPK1, FCGR2B, MLYCD, HSPA8, PGM2L1, POLD2, PLA2G12B, ALG11, SUCLA2, ITGB3, NTRK1, CASP3, GPX7, BPGM, UPP1, KIR3DL1, CCKAR, MIF, RDH11, RPS6KB1, NRAS, ALDH3A2, GTF2F1, IL5, RB1, AKT2, DRD5, IMPA2, EXOSC8, HLA-A

Column: 12920_2022_1306_MOESM3_ESM.xlsx-KEGG_gene_sets_used_in_the_GSEA-Unnamed_25
Caption: Additional file 3. GO and KEGG gene sets used in the GSEA
Genes (126): IL10, NME4, OXCT2, NFKBIE, PRKACG, IFNA16, LAMB4, AKR1B1, UGT2B17, ABCB9, CD79A, GALT, MYC, STAG3, MAOB, PCK2, PSMC4, CAMK2D, AKT2, GPX6, CBS, STAG2, RASSF1, SELP, INSR, DVL3, SESN2, CACNA2D2, NME3, GRB2, IKBKB, CACNA1D, WNT7B, TRHR, PIK3R5, NCK1, SETD1A, ALDH5A1, PRKX, HCST, POLE, SLC25A31, JAK2, STS, AKT3, GSTA2, CAPN1, PEX5, LSM1, UGT8, TNFRSF1A, RPS6KA2, MYL2, PLA2G4B, GCDH, GTF2E2, MAP2K1, ATP6V1B2, NTSR1, EIF4G2, C3, PARD6B, KIR3DL2, ITGB3, INPP4B, PLTP, SUCLG2, SMAD3, LDHA, MAP3K7, PNMT, PIP5K1A, ARRB1, STX19, LSM7, SLC8A1, SSBP1, FMO5, ACACA, PIAS2, IRS2, TFRC, ATP6V0A2, IKBKE, GPI, AP2A2, C5AR1, UGT2B11, PLA2G12B, ADCY1, AGRN, ALG8, RNASEH2A, TAS2R39, NEFH, ABCG1, AGL, POLR3F, HLA-DPA1, WNT9A, DLAT, PCCB, DDB1, C1QC, EHHADH, NFKB1, TBL1XR1, RPS6KA3, HLA-DQA2, LIPC, CYP2A7, RPS16, GNAI2, CR2, IFNA10, CES1, PAK6, MAPK1, COP1, MAPK3, WNT1, HLA-DMB, BRAF, FLT3LG, MAP2K3, NRAS

Column: 12920_2022_1306_MOESM3_ESM.xlsx-KEGG_gene_sets_used_in_the_GSEA-Unnamed_26
Caption: Additional file 3. GO and KEGG gene sets used in the GSEA
Genes (126): MLYCD, CYP2C19, FLT4, ATP1A3, ITGB4, ASAH2, YWHAQ, ABCB4, DNM2, HLA-DPB1, POLE2, SLC8A1, UGT2B7, PDPK1, VTI1B, CALML5, PLA2G4A, POLR2D, PIP5K1B, PIK3R5, CREB1, TGFB3, MAPK3, NRAS, CLDN18, MAP2K6, FLNA, PTDSS2, GSTA4, CAB39L, PDGFRB, NFKB1, PSMB3, HLA-DMA, JAG2, WASF3, ALDH1B1, IDH3G, TAS2R14, COL4A2, TP53, MAOA, CASP1, ATP6V1E2, SI, GNAI1, TNFRSF1A, HLA-DRB1, L2HGDH, MAPK14, GSR, HSPA1A, ALG2, TRIM37, TNFRSF13B, ITGAV, RPL27, GNE, CTH, MYC, CASP9, SMURF2, MDM2, PTGS2, ATG4C, CNOT6L, IL12A, TAF4B, SSTR2, NFATC3, C1QB, YWHAB, POLR3C, CD22, ATP6V1B1, JAK2, POLE, NFKBIB, WNT2, C5, MYLK, AKT3, SOCS4, PLCE1, ATM, SOS1, PLA2G4E, COX5B, DHRS4, GCDH, MAP2K1, GUCY2D, APAF1, ALDH7A1, MGLL, MAP3K7, NCK1, GSK3B, MDH1, AKT2, SMAD4, OTUD5, PRF1, ASNS, JAK3, ITGB1, CHERP, RPS6KA3, DCT, ATP6V0D1, SPN, SORD, SMAD3, PLXNA3, TPM3, CAMK2G, AP2B1, TDG, SUCLA2, AP1B1, CTLA4, IL24, NOS1, CACNA2D2, SRD5A2, HIBCH

Column: 12920_2022_1306_MOESM3_ESM.xlsx-KEGG_gene_sets_used_in_the_GSEA-Unnamed_27
Caption: Additional file 3. GO and KEGG gene sets used in the GSEA
Genes (127): MAT2A, SYNJ1, VANGL2, RPS6KB2, HLA-DRB4, PSMC5, ADCY3, NAGK, COL4A4, C1QA, ACOT8, CCL28, HLA-DRA, TNNI3, GMPPA, ITGB1, ALDH7A1, RELA, LEPR, BDKRB1, UGT2B4, E2F3, TCF7, CPS1, HLA-DQB1, ACO2, SHC4, DVL2, PIK3CA, GRIA3, ATG4D, ERCC1, SLC9A1, HIF1A, TNFAIP3, LCMT1, MUC2, ATR, MAPK14, CTLA4, JAK3, KRAS, COX8A, SPRED1, FLNB, IFNA13, NCK1, ALDH2, MCM4, OR10J5, ALDH6A1, MAP2K7, POLR3F, CTSK, KDR, PRKACA, TAF6, FGF11, CTNNA1, IL22, GSS, MAPK1, CFTR, WNT3, RPS17, AKT3, CYP1A1, SRD5A1, DLD, RXRA, PPAT, SMURF1, APH1A, NRAS, EXOSC6, RPS6, APEX2, BET1, MAPK13, GNAS, CFL2, NME1, MAPK7, SSTR3, KCNMB3, FYN, PDE3B, RB1, KIT, ATP6V1C1, LSM8, ACACB, ITGB2, CYP2C8, HAAO, AP2A1, ALDH9A1, EIF4G1, CDH1, NFKB1, ITGB5, CD79B, SLC8A1, GBE1, PCYT2, ITGB4, MAPK3, RFC1, TNFRSF1B, STAT5A, POLR2C, TLR5, NFKBIA, CAMK2B, GNAI2, SOS1, DPAGT1, PIPOX, FBXW8, WNT7A, GAD1, BUB1, ETS1, RFXANK, HLA-DQA1, CYP2C19, DCTN4

Column: 12920_2022_1306_MOESM3_ESM.xlsx-KEGG_gene_sets_used_in_the_GSEA-Unnamed_28
Caption: Additional file 3. GO and KEGG gene sets used in the GSEA
Genes (117): RAC1, IRF3, C4BPB, EHMT1, KDELR1, SUCLG2, TAF4B, ATG3, POLD1, FGFR3, IL6, RFC3, PFKP, RPL26, PRKG1, SMAD4, EGLN2, ITGB2, TCF7L2, FAH, UCK1, AKR1A1, PLA2G4B, RFT1, ALDH3A2, HLA-DQA1, SLC11A2, TUBB2B, EP300, AGPAT3, ABCB1, CFL1, CCND1, CAMK2B, TNNI3, CYP1A2, FLNA, HLA-G, ITPKA, MYL5, ITGB3, PRKAG3, MAPK1, HMGCS2, NUDT2, GLO1, G6PC2, SELPLG, PIK3CB, VTI1A, UBE2E3, P4HA3, PQBP1, UAP1, ATIC, LIG3, PRKACA, CR1, CREB1, PSMD14, PIK3R5, WNT7B, ADCY2, KRAS, FLT3, DYNC2H1, IFNA14, ATP6V0C, GRB2, ABL1, AKR1D1, PLA2G12B, ITPR3, PIP5K1C, MPST, CALML5, C1R, PRLR, ACAA1, LTBR, CBR1, GRIA2, VAV2, PRKX, SESN3, ATM, IGLL1, PRF1, PHKB, LSM7, ILK, COX7C, ANAPC7, RRM1, ITGB7, CAMK2D, PPP1CC, EEA1, GSTM4, CASP1, HLA-DRB5, SUGT1, ACOX3, AKT3, MYL2, FGF13, NTNG1, KYNU, CALML3, GTF2E1, PRKACB, VCL, SHC3, DOCK2, NUMBL, CCL20, WNT2B

Column: 12920_2022_1306_MOESM3_ESM.xlsx-KEGG_gene_sets_used_in_the_GSEA-Unnamed_29
Caption: Additional file 3. GO and KEGG gene sets used in the GSEA
Genes (121): RRM2, ADH6, PIK3CD, TLR5, TSNARE1, MYC, RPS6KA1, ACACA, MAML2, WNT11, HLA-DRB3, LDHAL6A, TCF7L2, PIAS1, CHEK2, ITGB2, WNT6, MAPK3, CCL19, CYP2C8, JAK2, ITGB5, COX4I1, GNAQ, C1QC, GRK1, STAT5B, GMPPB, PLA2G4B, COX10, PFKM, PPP1CA, KRAS, SLC27A2, UGT2B17, ADCY1, GAPDH, AP2A1, FAS, CIITA, SLC8A3, CAMK2G, FLT3LG, MAP2K1, CD247, G6PC1, ANAPC5, PSMB2, HSPA5, DYNC1H1, PRKACG, RBMX, WNT2, ABCC1, RPL24, ACMSD, EHHADH, CD4, PHKA2, POLD2, RENBP, SEMA6A, CBR3, C8G, C4BPA, EGLN3, HLA-G, ACOX2, AGPAT4, C5AR1, PIK3R5, PPID, TAF5, VAPA, MAD1L1, CLDN17, GABARAP, AKT1, CALM3, ENDOG, NRG2, LDHA, SETDB1, IKBKG, NFKB1, KIR3DL1, GDF5, DPM3, HSD17B12, AGPAT1, PRIM1, LAMB2, NTHL1, ACTG1, ADCY3, NFKBIA, CPT1B, ITGAV, ITGB4, E2F2, IFNA16, HRAS, ANAPC7, PIK3C3, ALDH1B1, PIGR, GNPTAB, ITGB3, LSM8, MYLK, AKT3, CTNNB1, CASP3, CAMK2D, CACNA2D2, RFC2, PIP5K1C, NME2, SOS1, ACSL1, SHC3

Column: 12920_2022_1306_MOESM3_ESM.xlsx-KEGG_gene_sets_used_in_the_GSEA-Unnamed_30
Caption: Additional file 3. GO and KEGG gene sets used in the GSEA
Genes (115): PGS1, DDX3X, PHKA1, RAC1, FASLG, ATP1A1, BDKRB2, C4A, NFKBIA, MCM3, NDUFA3, ACACB, ABCD2, SMAD2, WNT5B, ITGB7, OR7G2, ACAA1, P2RX7, TCF7L2, ANAPC2, CAMK2G, NFATC3, ATP6V0D2, TUBB8, VAV1, GNAI1, UGT2B7, NPL, PRKCZ, PRKACB, PSTPIP1, ARRB2, DGUOK, CD40LG, POLE, LEP, PLA2G4E, PRKACA, ABL1, PPP1CB, SETDB2, ACOX3, PIK3R5, MAPK1, RELN, PSME1, NFKB1, ITGB1, WNT3, LAMB3, POLD4, JAM2, GCLC, UGP2, TRAF6, EGFR, HLA-F, HLA-DQA2, DNMT3L, HMGCS1, TIRAP, PFKL, GSTM3, FLNB, MAPK3, LCK, CSF1R, DCTN4, ATF6, CCL21, NRAS, NEFL, AGPAT2, MYL5, CDH2, LSM4, ALDH1A2, DDOST, MAPK14, ANAPC5, HRAS, TGFB1, CYP2U1, GATM, LDHAL6A, PSENEN, IL13RA1, GNAS, RAET1L, SLC25A17, AKT1, PIK3C2B, FCGR3B, FBXW11, FGF19, BDKRB1, ITPKB, RPL29, ITGB4, CD74, SDHD, TREX1, STX8, FEN1, ACTN2, APAF1, PAK6, AKT2, SMPD1, WNT10B, MCM2, FLT3LG, GTF2I, COX8A

Column: 12920_2022_1306_MOESM3_ESM.xlsx-KEGG_gene_sets_used_in_the_GSEA-Unnamed_31
Caption: Additional file 3. GO and KEGG gene sets used in the GSEA
Genes (111): PRLR, PRKACG, CNOT1, TUBA3D, CAMK2B, HLA-DRB1, ULK3, IFNG, IKBKE, ARRB1, SMURF1, ATP6V0E1, PGM1, LDHC, CTSH, STK36, PIAS1, OR7G3, TAS2R38, ALDH2, PRKX, ACACB, ABL2, UGT2B4, CALML5, GNAQ, PIP5K1C, EGFR, CDKN2A, CSNK2B, CTNNB1, NFATC3, MAPK1, PCCA, STX17, IRS1, LTA4H, CCL23, PRKACA, DHRS4L2, ACACA, RAC1, ANAPC4, DTYMK, TNFRSF1A, FLOT2, PIK3C2A, IKBKG, CACNA2D2, NFKBIA, IL12A, NFKB1, TUBA8, KIR3DL2, WNT2B, BDKRB2, SMAD2, UGP2, HLA-E, LYPLA1, POLR1C, ITGAV, GSTM2, MGAT4B, PTPRC, GZMB, COX7C, GRB2, NDUFA1, HLA-DRB4, AKT3, DNM3, CEL, NRAS, HSPA4, DRD5, DVL1, MPV17, ITGB5, MYL2, POLR3C, PSMC3, MAP2K7, HLA-DPA1, IDE, SDHB, MAPK3, TCF7, GTF2H4, DYNC1I2, SOS1, MAPK14, LIG1, CYP27A1, KRAS, JAM2, FEN1, CSK, MCM6, CR2, GSTK1, ABCB6, RFC1, RPL28, CPT2, AXIN1, SF3A3, ITPK1, ADCY4, PLOD3, LAMC1
